Paper: PMC9715948
Source: Rummagene, which extracts columns of genes from supplementary tables. Genes are given as human symbols even where the study used another organism, and not in the table's order.

Column: main.nxml--Unnamed_0
Caption: and F6 (with its binary combination NBD022/Vivapharm PVP PXL) obtained the best disintegration time (**Table 3**)  Disintegration time for the formulationsF1F2F3F4F5F6F7F8
Genes (6): ATP5PF F5 F7 F2 F3 F8
